Paper: PMC9947228
Source: Rummagene, which extracts columns of genes from supplementary tables. Genes are given as human symbols even where the study used another organism, and not in the table's order.

Column: 41598_2023_30168_MOESM1_ESM.xlsx-Table_2S-Unnamed_2
Caption: The list of studied 437 lipids and their annotations are shown in Supplementary Table **1S**  Supplementary Information 1
Genes (128): A4GALT AAK1 ACSS3 ACTN2 ADGRB3 ALDH1A2 ALOX5AP AMN1 ASGR2 ATP10D AUTS2 BANF2 BAZ2B CACNA1A CADM2 CATSPERE CD247 CDIN1 CEMIP CEP112 CERS4 CFAP54 CGNL1 CHRNA6 CHRNB3 CLCN3 COLGALT2 CSMD1 CTNND2 CUX1 CYB5R3 CYTIP DCAF5 DEPDC7 DOCK8 FADS1 FADS2 FADS3 FAH FAM135B FARS2 FCRLA FHOD3 GABRB1 GFRAL GPC5 GRIA4 HMCN1 IKBKE IL16 ITK KCNIP4 KCNS3 KCTD12 L3MBTL4 LCP1 LDLRAD3 LHX2 LYZL2 MEGF10 MEGF6 MGLL MKI67 MKRN1 MTUS2 MUTYH MX1 MYO5B MYRF NAV3 NFIA NIN NKAIN3 NOG NOX5 NPAS3 NRG1 NSMAF NTM OLFM4 OPN5 OR13A1 OR2T10 OR4S1 PDE4B PLEKHG4B POMT1 POTEB POU6F2 PPP3CA PRELID2 PRKCE PTPRM QSOX1 R3HDM2 RAB3IL1 RAB44 RALGAPB RASAL2 RBBP8 SERPINE3 SLC22A5 SLC25A21 SLC2A2 SLC2A7 SPATS2L SPOCK1 ST3GAL5 STK25 SYN3 SYT9 TMC4 TMEM229B TMEM258 TMTC2 TOGARAM1 TTC39B UNC13C UNCX USP24 VASH2 VSTM4 XKR4 ZFP57 ZNF285 ZNF385D ZNF804B ZSWIM5

Column: 41598_2023_30168_MOESM1_ESM.xlsx-Table_3S-Unnamed_2
Caption: The list of studied 437 lipids and their annotations are shown in Supplementary Table **1S**  Supplementary Information 1
Genes (37): A4GALT AMN1 ASGR2 ATP10D BANF2 CHRNA6 CHRNB3 COLGALT2 CYTIP FADS1 FADS2 FADS3 FARS2 GABRB1 GPC5 IKBKE IL16 LHX2 MKRN1 MYRF NIN NOG NRG1 OPN5 OR13A1 PDE4B PLEKHG4B PRELID2 RAB3IL1 RAB44 SPOCK1 TMEM229B TMEM258 TTC39B UNC13C USP24 XKR4

Column: 41598_2023_30168_MOESM1_ESM.xlsx-Table_6S-Table_6S_Genes_corresponding_to_the_short_nucleotide_polymorphisms_SNPs_identified_in_the_93_lipidome-genotype_relations
Caption: The list of studied 437 lipids and their annotations are shown in Supplementary Table **1S**  Supplementary Information 1
Genes (1794): A4GALT AAK1 ABAT ABCA1 ABCB11 ABCB5 ABCC1 ABCC2 ABCC4 ABCC9 ABCD2 ABCF3 ABCG2 ABHD17C ABI1 ABLIM1 ABLIM2 ABR ABRACL ABTB2 ABTB3 ACO2 ACOT12 ACSM2A ACSS3 ACTL7B ACTN2 ADA ADAM18 ADAM21 ADAM23 ADAM30 ADAMTS14 ADAMTS16 ADAMTS17 ADAMTS18 ADAMTS19 ADAMTS2 ADAMTS6 ADAMTS9 ADAMTSL1 ADAMTSL4 ADARB2 ADCY3 ADCY8 ADGB ADGRB3 ADGRD1 ADGRE5 ADGRG7 ADGRL2 ADGRL3 ADH5 ADIPOQ ADORA1 ADRA1A ADTRP AFF3 AFP AGO2 AGPAT3 AGPAT4 AGPS AGTR1 AGXT2 AHNAK AHRR AIG1 AIPL1 AJAP1 AK1 AK9 AKAP13 AKAP6 ALDH1A2 ALDH1L1 ALG9 ALK ALOX5 ALPK2 AMN1 AMOTL1 AMZ1 ANAPC5 ANGPT1 ANK1 ANK3 ANKMY2 ANKRD11 ANKRD31 ANKRD36 ANKRD44 ANKRD6 ANKS1B ANO1 ANO2 ANO3 ANO4 ANTXR1 ANXA6 ANXA7 ANXA9 AP2B1 AP3S1 AP4B1 APBA1 APC2 APCDD1L APOB APP APRT AQP1 ARAP1 ARFGEF2 ARHGAP15 ARHGAP26 ARHGAP30 ARHGAP44 ARHGEF11 ARHGEF3 ARHGEF38 ARHGEF4 ARHGEF40 ARID1B ARID3B ARID4A ARL15 ARMC7 ARNT ARSI ART3 ASAP1 ASGR2 ASTN1 ASTN2 ATAD1 ATF7IP ATG14 ATL3 ATN1 ATP10A ATP10D ATP13A1 ATP1B3 ATP2C1 ATP2C2 ATP5MGL ATP6V0A4 ATP6V1H ATP8A1 ATP8B1 ATP8B4 ATPAF2 ATR ATXN1 ATXN2L ATXN7 AUTS2 AVL9 AVPR1A AXIN2 B3GALT6 B3GLCT B3GNT7 BABAM2 BACE2 BACH2 BAG3 BAHCC1 BAIAP2L2 BANK1 BAZ2A BAZ2B BBS12 BBS9 BBX BCAS1 BCL11B BET1L BICD1 BIN2 BIRC2 BLCAP BLK BLM BLMH BMP1 BMP5 BMPR1B BNC2 BNIP5 BOC BOLL BORA BPIFB1 BRF1 BRINP3 BST1 BTBD16 BTBD9 BTNL3 BUD13 BZW2 C10orf90 C12orf42 C12orf75 C17orf107 C18orf32 C19orf25 C19orf81 C1GALT1 C1orf167 C2CD2 C2CD4D C2orf92 C4A C6orf163 C7orf33 C8orf34 CAB39L CACHD1 CACNA1A CACNA1E CACNA2D1 CACNA2D3 CACNA2D4 CACNB1 CACNB2 CACNB4 CACNG5 CADM1 CALCOCO1 CALCOCO2 CALD1 CAMK1D CAMK2A CAMK2B CAMSAP1 CAMTA1 CAPN1 CAPN13 CAPN14 CAPN2 CARS2 CATSPERB CATSPERD CBLIF CBR4 CBX4 CCDC134 CCDC146 CCDC170 CCDC175 CCDC3 CCDC30 CCDC34 CCDC38 CCDC50 CCDC59 CCDC6 CCDC83 CCDC91 CCL28 CCNB2 CCNC CCNG2 CCSER1 CD101 CD163L1 CD177 CD200R1 CD247 CD36 CD44 CD59 CD96 CDC14B CDC16 CDC42BPA CDH13 CDH16 CDH18 CDH23 CDH4 CDHR3 CDIN1 CDK12 CDK15 CDKAL1 CDON CELF1 CELF2 CELF4 CEMIP CEP112 CEP126 CEP128 CEP135 CEP350 CEP76 CERS2 CERS3 CERS6 CERT1 CES2 CFAP299 CFAP54 CFAP77 CGNL1 CHAF1A CHIT1 CHL1 CHRNA2 CHRNB3 CHRNE CHST11 CHST9 CLCA1 CLCA2 CLCA4 CLCN6 CLDN11 CLEC16A CLEC2D CLEC4M CLK3 CLMP CLNK CLSTN2 CLTA CLVS1 CNGB1 CNIH3 CNNM1 CNTN1 CNTN4 CNTN5 CNTN6 CNTNAP2 CNTNAP4 COG5 COG8 COL5A1 COL9A1 COLEC10 COLGALT1 COLGALT2 COMMD1 COQ10B CORO2A COX16 COX7B2 CPA1 CPLX2 CPN2 CPNE5 CPVL CRACD CRACR2A CRADD CRIM1 CRMP1 CROT CRPPA CRY1 CRY2 CRYL1 CSGALNACT1 CSMD1 CSMD2 CSNK1G2 CTBS CTIF CTNNA2 CTNNA3 CTNND2 CTSO CTSS CUEDC1 CUX1 CXADR CYB5R3 CYP11B2 CYP19A1 CYP1A1 CYP1A2 CYP2E1 CYP7A1 CYRIB CYTH4 CYTIP DAB1 DACT2 DAGLA DARS1 DAW1 DAZL DCHS2 DCLK1 DCLK2 DCLRE1B DCT DCTD DDAH1 DDOST DDX20 DDX46 DDX51 DDX55 DEF6 DEFB135 DEFB136 DENND5B DGKB DGKG DGKH DGLUCY DHRS7 DHX37 DHX8 DIAPH3 DIP2A DIS3L2 DISC1 DKK2 DKK3 DLAT DLC1 DLG2 DLGAP1 DLGAP3 DLGAP5 DMBT1 DNAH12 DNAH3 DNAH5 DNAH6 DNAH7 DNAH8 DNAI7 DNAJB1 DNAJC11 DNAJC6 DNAJC9 DNER DOCK2 DOCK4 DOCK5 DOCK8 DOK6 DPF3 DPP10 DRC3 DRD2 DSCAM DSCAML1 DTWD2 DYNC2H1 DYNC2I2 DYNLRB2 E2F2 E2F3 EBAG9 EBF2 EBNA1BP2 ECD EDC3 EDIL3 EFNA5 EFR3B EGLN3 EHD2 EIF2B4 EIF2B5 EIPR1 ELAPOR2 ELMO1 ELP4 EMCN ENDOD1 ENOX1 ENPP2 ENSA ENTPD6 ENTREP1 ENTREP2 EPB41L4A EPB41L4B EPHA2 EPHA3 EPHA5 EPHA6 EPHA8 EPHB1 EPHX2 EPM2A EPSTI1 ERBB4 ERC2 ERCC6L2 ERI1 ERP44 ESRRG ETS1 ETV1 ETV4 EVA1C EVC EXOC2 EYS F11 F13A1 FADS1 FADS2 FADS3 FAM107A FAM107B FAM114A1 FAM135B FAM13B FAM149B1 FAM161B FAM167A FAM234B FAM53B FAM81B FARP1 FARS2 FAT3 FBF1 FBN2 FBXO15 FBXO16 FBXO34 FCHO1 FCRLA FDFT1 FECH FEN1 FETUB FEZ2 FFAR2 FGD4 FGF12 FGF2 FGFRL1 FHAD1 FHIT FHOD3 FIG4 FIGN FKBP1B FLI1 FMN1 FN1 FNDC3A FOCAD FOLR1 FOXI1 FOXN3 FPR1 FPR3 FRAS1 FREM1 FRMD4A FRMD5 FRMD6 FRYL FRZB FSTL4 FUT5 FXYD6 FXYD6-FXYD2 FYB2 FZD3 FZR1 G6PC2 GABBR2 GABRA6 GABRR2 GAD1 GADD45G GALC GALNS GALNT10 GALNT17 GALNTL6 GALR2 GAP43 GAS6 GAS7 GATD3 GCK GCKR GCM2 GCN1 GDF10 GDPD4 GET1 GFI1B GHRHR GID4 GINS3 GIP GLIS3 GMDS GMFG GML GNA12 GNAI2 GNAT3 GNB1L GNE GOLM2 GOLPH3L GOLT1B GOPC GOSR1 GOSR2 GPATCH2 GPC6 GPHB5 GPM6A GPR149 GPR158 GPR26 GPR39 GPR55 GRAMD1B GRAMD2B GRB10 GRIA4 GRIK1 GRIK2 GRIK4 GRIN3B GRIP1 GRK3 GRM1 GRM3 GRM5 GRM7 GRSF1 GSAP GSG1L GTF2H3 GTF2H5 GTF3C2 GUCY1A1 GUCY1B1 GULP1 GXYLT2 HABP2 HACD1 HAND2 HBG1 HBG2 HCAR1 HCAR3 HCN4 HCRTR2 HDAC4 HDAC9 HDHD5 HECW1 HELB HERC4 HGSNAT HHAT HHLA1 HIP1R HIVEP3 HLA-DOB HLA-DPA1 HLA-DQA2 HLF HMCN1 HMGN1 HMOX1 HNF1A HORMAD1 HPCAL1 HPDL HPSE2 HRH1 HS3ST2 HS3ST4 HSPD1 HTR3D HTR7 HTT HYOU1 IDUA IFRD1 IFT140 IFT172 IFT43 IGF1R IGFBP3 IGFN1 IGSF9B IKBKE IL15RA IL16 IL1R2 IL2RA IL31RA IL4 IMMT ING1 INHBA INHBC INHBE INKA2 INPP4B INPP5A INPP5D INSL6 INSR INTS6 INTS7 IPO13 IQCE IQCJ IQCM IQGAP2 IQSEC1 IQSEC3 IRAG2 IRF4 ITGA1 ITGA11 ITGA7 ITGA8 ITGB3 ITIH5 ITK ITPRID2 JADE2 JAK2 JAK3 JHY JMJD1C JPH3 KALRN KANK4 KCNAB1 KCNB1 KCND3 KCNE1 KCNH5 KCNH7 KCNH8 KCNIP4 KCNJ4 KCNK9 KCNMA1 KCNMB2 KCNN3 KCNQ1 KCNQ5 KCP KCTD9 KDM4B KDM4C KEL KHDRBS3 KIAA0040 KIAA1217 KIAA1549 KIAA1671 KIAA1755 KIF17 KIF23 KIF26A KIF26B KIF3A KIF6 KIN KIRREL3 KLF12 KLHDC10 KLHL14 KLHL18 KLHL28 KLHL29 KLHL38 KLK11 KLK12 KLKB1 KLRG1 KRAS KRT33B KRT4 KRT75 KRT83 KRTAP26-1 KRTCAP3 KSR2 L3MBTL3 LAMA2 LARGE1 LBH LCA5L LCLAT1 LDB2 LDLRAD3 LDLRAD4 LEMD3 LHFPL3 LHPP LIMCH1 LIMD2 LIMK2 LIMS2 LINGO2 LINS1 LIPC LIPJ LITAF LMAN2L LMO1 LMO2 LOC107986837 LOC400499 LOXHD1 LPGAT1 LPIN1 LPIN2 LPP LRBA LRCH1 LRFN2 LRGUK LRIG3 LRP1B LRP5 LRRC38 LRRC74B LRRFIP1 LRRN2 LRRTM4 LRTM2 LSAMP LTBP1 LURAP1L LY86 LYPD1 LYPD6B LYRM2 LYRM4 LYZL1 MACC1 MACROD2 MAEA MAGI2 MAGI3 MALRD1 MAML3 MAP1A MAP3K2 MAPK8IP1 MAPK9 MAPKAP1 MARCHF1 MARCHF8 MARS2 MAST2 MAST4 MAT1A MBIP MC3R MCC MCL1 MCM10 MCPH1 MCTP1 MDFIC2 MDGA1 MDGA2 ME1 MECOM MED1 MED12L MED29 MEF2C MEGF10 MEGF6 MEI1 MEIS1 METTL25 METTL8 MFSD12 MFSD2B MGA MGAT3 MGAT5 MGLL MICA MICAL2 MICU1 MIDEAS MIEF1 MIER1 MINAR2 MINDY4 MINK1 MIPEP MKI67 MKLN1 MKRN3 MKX MLIP MLLT1 MLLT3 MMP3 MMRN2 MPHOSPH9 MPP7 MRLN MROH5 MRPL15 MRPL17 MRPL3 MRPL33 MRPL48 MRPL9 MS4A4E MSR1 MSRA MTAP MTCL1 MTERF2 MTHFR MTLN MTMR7 MTNR1B MTR MTRF1 MTUS1 MTUS2 MUC7 MUTYH MVB12B MX1 MYBL2 MYBPC1 MYCBP2 MYF6 MYH10 MYH14 MYH3 MYH6 MYH7 MYLK MYO16 MYO18B MYO1B MYO1D MYO5A MYO5B MYO7A MYO7B MYOCD MYOM1 MYOZ1 MYRF NAA15 NAA40 NACA NAE1 NALF1 NANS NAV2 NAV3 NBN NBPF3 NCAM2 NCAPH2 NCF4 NCKAP1 NCKAP5 NCOR2 NDST4 NDUFA11 NDUFA12 NDUFAF6 NDUFV3 NEBL NECAB2 NECTIN1 NECTIN4 NEDD4L NEGR1 NEIL2 NELL1 NELL2 NEO1 NETO1 NEURL1 NFATC2 NFIA NFIB NFIX NGF NGLY1 NHSL1 NIN NINL NIPA2 NIT2 NKAIN3 NLGN1 NLRP3 NLRP4 NLRP5 NNAT NNMT NOL6 NOP14 NOSTRIN NOTCH4 NOX3 NOX4 NPAS2 NPAS3 NPC1L1 NPIPA5 NPPA NR1I2 NR2C2 NR5A2 NRAP NRBP1 NREP NRG1 NRG2 NRG3 NRROS NRXN1 NRXN3 NSD1 NSG1 NSMAF NTAN1 NTF3 NTM NTN4 NTRK2 NTSR1 NUBPL NUDCD1 NUDCD3 NUMB NUP155 NUP210L NXN NXNL1 NXPH1 OAZ3 ODAD2 OIT3 OLA1 OLIG3 OMA1 OPCML OPN5 OR10H2 OR10H3 OR13A1 OR1R1 OR2B8 OR2T10 OR3A2 OR4F15 OR52E8 OR52I1 OR52I2 OR52N2 ORC3 OSBPL3 OSBPL5 OSBPL9 OTULIN OXSM P2RY12 P2RY13 P3H1 P4HA1 P4HA2 PAAF1 PACRG PAG1 PAK1 PALLD PALM2AKAP2 PAM PAQR5 PARVA PAX3 PAX7 PBX1 PC PCBP3 PCDH15 PCDH9 PCDHGA1 PCDHGA2 PCDHGA3 PCDHGA4 PCDHGA5 PCDHGA6 PCDHGA7 PCDHGA8 PCDHGB1 PCDHGB2 PCDHGB3 PCDHGB4 PCED1B PCM1 PCNT PCNX4 PCP4 PCSK4 PCSK5 PDCD1LG2 PDCD6 PDE1A PDE1C PDE3A PDE4B PDE4C PDE4D PDE6C PDE8A PDE8B PDGFD PDHA2 PDLIM4 PDSS1 PDSS2 PDXDC1 PDZD2 PDZRN4 PELI2 PENK PFDN4 PFKFB3 PFKP PGAP4 PGAP6 PGBD2 PGCKA1 PGLYRP4 PHACTR2 PHAF1 PHB1 PHLDA3 PHOX2A PHTF1 PICALM PID1 PIEZO2 PIGG PIGX PIK3C2G PIK3IP1 PIK3R5 PINK1 PIP5K1B PKD1L2 PLA1A PLB1 PLCB1 PLCB4 PLCH1 PLCL1 PLEKHA4 PLEKHD1 PLEKHS1 PLG PLGRKT PLPPR1 PLXDC2 PLXNA1 PLXNA2 PLXNC1 PNPLA3 PNPLA6 POC5 PODXL POLR1D PON1 POSTN POU2F1 PPARA PPARGC1A PPHLN1 PPIH PPIL2 PPIP5K1 PPM1G PPM1H PPM1L PPP1R16B PPP2R2B PPP2R5E PPP3CA PPP3CB PPP4R4 PRDM10 PRDM14 PRDM15 PRDM5 PREP PRKAG2 PRKAR1A PRKAR2B PRKCE PRKCH PRKCQ PRKD1 PRKG1 PRKN PRLR PRPF4 PRR16 PRR20E PRR5L PRRC2C PSD3 PSG9 PSMG2 PTAFR PTER PTGDR PTK2 PTPN14 PTPN22 PTPN9 PTPRA PTPRD PTPRG PTPRJ PTPRM PTPRN2 PTPRT PTPRZ1 PUS1 PVRIG PXDNL PYHIN1 QKI QSOX1 R3HDM1 R3HDM2 RAB11FIP4 RAB38 RAB3C RAB3GAP1 RAB3IL1 RAD51B RADIL RAI1 RALGAPA2 RALGAPB RALYL RANBP10 RANBP3L RAPGEF1 RAPGEF2 RAPGEF4 RARS2 RASAL2 RASGEF1B RASGRF2 RBBP4 RBBP8 RBFOX1 RBFOX3 RBKS RBM47 RBMS1 RBMS3 RBPJ RCBTB1 RCL1 RCSD1 REEP1 RELL1 RELN REPS1 RERE RET RETREG1 REV1 REV3L RFLNB RFTN1 RFTN2 RFX2 RGL1 RGS22 RGS5 RGS6 RGS7 RGS9 RHOJ RIC8A RIIAD1 RIMBP2 RIMS1 RNF10 RNF141 RNF212 RNF212B RNLS RNPEP ROBO2 ROR2 RORA ROS1 RP1L1 RP9 RPA3 RPH3AL RPL13 RPL17 RPL17-C18orf32 RPL19 RPL38 RPRD2 RPS6KC1 RRAD RSBN1 RSRC1 RSU1 RTL10 RUSC2 RYR1 RYR2 RYR3 S100A10 SACK1D SAMD12 SAMD5 SAMM50 SARDH SBNO1 SBNO2 SCART1 SCD5 SCFD2 SCGB1D1 SCGB2A1 SCIMP SCN1A SCN5A SCN8A SCNN1B SCUBE1 SCYL1 SCYL2 SDCBP SDCBP2 SDCCAG8 SDF4 SDK1 SDK2 SDR16C5 SELENOI SELP SEMA3C SEMA5A SEMA6A SEPTIN9 SERAC1 SERHL2 SERINC2 SERPINB11 SERPINB3 SERPINE1 SERPINE3 SERTAD2 SETBP1 SETDB1 SETMAR SETX SFMBT2 SGCZ SGIP1 SH2D4B SH3BGR SH3D19 SH3GL2 SH3PXD2A SHANK2 SHB SHISA3 SHISA5 SHISAL2B SHMT1 SHOC1 SHPRH SIAH2 SIK1 SIK3 SIM1 SIPA1L2 SIPA1L3 SIRT3 SKA1 SKAP2 SKI SKP2 SLC13A3 SLC14A2 SLC15A1 SLC15A2 SLC16A12 SLC18A2 SLC22A1 SLC22A17 SLC22A2 SLC22A4 SLC22A5 SLC23A2 SLC24A3 SLC25A48 SLC25A51 SLC27A1 SLC27A6 SLC28A1 SLC2A14 SLC2A7 SLC2A9 SLC30A10 SLC35F3 SLC35F4 SLC37A2 SLC38A8 SLC39A10 SLC39A11 SLC39A12 SLC39A9 SLC41A2 SLC4A10 SLC4A3 SLC4A4 SLC5A4 SLC6A11 SLC8A1 SLC8A3 SLC9A4 SLC9A9 SLCO1A2 SLCO1C1 SLCO2B1 SLCO3A1 SLCO5A1 SLIT2 SLIT3 SLN SMARCA2 SMC6 SMG6 SMIM30 SMIM31 SMIM35 SMIM8 SMOC1 SMOX SMYD3 SNPH SNRPN SNTB1 SNTB2 SNTG1 SNURF SNX17 SNX27 SNX9 SORCS2 SORCS3 SOX6 SOX9 SPAG16 SPATA13 SPATA31H1 SPC25 SPDYC SPESP1 SPIDR SPIRE1 SPNS2 SPOCK1 SPOCK3 SPP2 SPRN SPRR3 SPTBN5 SPTLC3 SRD5A1 SREBF2 SRGAP1 SRGAP3 SRP68 SRR SRRM4 SS18L1 SSBP2 SSH2 ST3GAL5 ST8SIA1 ST8SIA6 STAB2 STAC STAG3 STARD10 STAT1 STAT6 STAU2 STEAP3 STK17B STK35 STRADA STRBP STX18 STX3 STX6 SUGCT SULT2B1 SUMF1 SUSD5 SV2B SV2C SYCE1 SYCP2L SYN3 SYNC SYNE1 SYNE2 SYNE3 SYNJ2BP SYNJ2BP-COX16 SYNPO2L SYT1 SYT14 SYT3 SYT9 TACC2 TACR1 TAF3 TAF4 TAFA1 TAFA2 TAFA4 TAFA5 TANC2 TAP2 TAS2R39 TBC1D15 TBC1D2B TBC1D30 TBC1D32 TBC1D5 TBC1D8 TBX19 TBXT TCERG1 TCF4 TCF7L1 TCTN2 TDRD15 TEF TEK TEKTIP1 TENM3 TENT5A TERB1 TESC TET1 TET2 TF TFAM TFPI TG TGFB3 TGFBRAP1 THEM5 THSD4 THSD7A THSD7B TIAM1 TIMELESS TIMM17A TIMP2 TIPARP TK2 TLR1 TLR10 TLR6 TMC1 TMED2 TMEFF2 TMEM108 TMEM123 TMEM131L TMEM132B TMEM132C TMEM132D TMEM135 TMEM14A TMEM163 TMEM178A TMEM178B TMEM201 TMEM204 TMEM229B TMEM258 TMEM259 TMEM9 TMPRSS15 TMPRSS4 TMT1B TMTC1 TMTC2 TNC TNFAIP3 TNFAIP6 TNFRSF4 TNFSF10 TNNT3 TNRC6C TNS3 TOGARAM1 TOM1 TOR1AIP1 TP53 TP63 TPD52L3 TPK1 TPP2 TPST2 TRABD2B TRAPPC9 TRH TRHDE TRIM14 TRIM34 TRIM49C TRIM5 TRIM6 TRIM6-TRIM34 TRPM1 TRPM3 TRPM8 TSHZ1 TSHZ2 TSPAN11 TSPAN18 TSPAN2 TSPAN9 TSPO TTC28 TTC38 TTC39B TTC5 TTC7B TTK TTLL11 TTLL12 TTLL5 TTLL6 TTN TTYH2 TUB TUBGCP3 TWSG1 TXNDC8 TXNL1 TYK2 TYMP UBASH3A UBL3 UBL7 UBOX5 UBR3 UBR4 UGT2A1 UGT2A2 ULK1 ULK4 UMAD1 UNC13A UNC13C UNC5C UQCRFS1 USH2A USP12 USP45 USP54 USPL1 UST UTRN UVRAG VANGL1 VASH2 VAT1L VAV2 VAV3 VGLL4 VPS13B VPS35L VPS41 VPS4A VSNL1 VSTM2B VSTM4 VTI1A VWA8 VWC2L WASHC4 WDFY2 WDFY4 WDR27 WDR41 WDR49 WDR7 WDR70 WDR88 WLS WNT6 WRAP53 WSCD1 WWOX WWTR1 XDH XKR4 XKR6 XPA XRN1 XXYLT1 YBX1 YTHDC2 ZACN ZBTB38 ZBTB7C ZC3H3 ZC3H7B ZDHHC17 ZDHHC2 ZDHHC21 ZFHX3 ZFP37 ZFYVE27 ZHX2 ZHX3 ZMAT4 ZNF224 ZNF227 ZNF235 ZNF25 ZNF285 ZNF317 ZNF322 ZNF350 ZNF385D ZNF391 ZNF410 ZNF432 ZNF493 ZNF500 ZNF512 ZNF516 ZNF532 ZNF536 ZNF592 ZNF613 ZNF614 ZNF615 ZNF675 ZNF708 ZNF709 ZNF71 ZNF738 ZNF774 ZNF804A ZNF804B ZNF813 ZNF831 ZNF841 ZSWIM2 ZSWIM5

Column: 41598_2023_30168_MOESM1_ESM.xlsx-Table_6S-Unnamed_8
Caption: The list of studied 437 lipids and their annotations are shown in Supplementary Table **1S**  Supplementary Information 1
Genes (1802): A4GALT AAK1 ABAT ABCA1 ABCB11 ABCB5 ABCC1 ABCC2 ABCC4 ABCC9 ABCD2 ABCF3 ABCG2 ABHD17C ABI1 ABLIM1 ABLIM2 ABR ABRACL ABTB2 ABTB3 ACO2 ACOT12 ACSM2A ACSS3 ACTL7B ACTN2 ADA ADAM18 ADAM21 ADAM23 ADAM30 ADAMTS14 ADAMTS16 ADAMTS17 ADAMTS18 ADAMTS19 ADAMTS2 ADAMTS6 ADAMTS9 ADAMTSL1 ADAMTSL4 ADARB2 ADCY3 ADCY8 ADGB ADGRB3 ADGRD1 ADGRG7 ADGRL2 ADGRL3 ADH5 ADIPOQ ADORA1 ADRA1A ADTRP AFF3 AFP AGBL1 AGO2 AGPAT3 AGPAT4 AGPS AGTR1 AGXT2 AHNAK AHRR AIG1 AIPL1 AJAP1 AK1 AK9 AKAP13 AKAP6 ALDH1A2 ALDH1L1 ALG9 ALK ALOX5 ALPK2 AMN1 AMOTL1 AMZ1 ANAPC5 ANGPT1 ANK1 ANK3 ANKMY2 ANKRD11 ANKRD31 ANKRD36 ANKRD44 ANKRD6 ANKS1B ANO1 ANO2 ANO3 ANO4 ANTXR1 ANXA6 ANXA7 ANXA9 AP2B1 AP3S1 AP4B1 APBA1 APC2 APCDD1L APOB APP APRT AQP1 ARAP1 ARFGEF2 ARHGAP15 ARHGAP26 ARHGAP30 ARHGAP44 ARHGEF11 ARHGEF3 ARHGEF38 ARHGEF4 ARHGEF40 ARID1B ARID3B ARID4A ARL15 ARMC7 ARNT ARSI ART3 ASAP1 ASGR2 ASTN1 ASTN2 ATAD1 ATF7IP ATG14 ATL3 ATN1 ATP10A ATP10D ATP13A1 ATP1B3 ATP2C1 ATP2C2 ATP5MGL ATP6V0A4 ATP6V1H ATP8A1 ATP8B1 ATP8B4 ATPAF2 ATR ATXN1 ATXN2L ATXN7 AUTS2 AVL9 AVPR1A AXIN2 B3GALT6 B3GLCT B3GNT7 BABAM2 BACE2 BACH2 BAG3 BAHCC1 BAIAP2L2 BANK1 BAZ2A BAZ2B BBS12 BBS9 BBX BCAS1 BCL11B BET1L BHLHE40 BICD1 BIN2 BIRC2 BLCAP BLK BLM BLMH BMP1 BMP5 BMPR1B BNC2 BNIP5 BOC BOLL BORA BPIFB1 BRF1 BRINP3 BST1 BTBD16 BTBD9 BTNL3 BUD13 BZW2 C10orf90 C12orf42 C12orf75 C17orf107 C18orf32 C19orf25 C19orf81 C1GALT1 C1orf167 C2CD2 C2CD4D C2orf92 C4A C4B_2 C6orf163 C7orf33 C8orf34 CAB39L CACHD1 CACNA1A CACNA1E CACNA2D1 CACNA2D3 CACNA2D4 CACNB1 CACNB2 CACNB4 CACNG5 CADM1 CALCOCO1 CALCOCO2 CALD1 CAMK1D CAMK2A CAMK2B CAMSAP1 CAMTA1 CAPN1 CAPN13 CAPN14 CAPN2 CARS2 CATSPERB CATSPERD CBR4 CBX4 CCDC134 CCDC146 CCDC170 CCDC175 CCDC3 CCDC30 CCDC34 CCDC38 CCDC50 CCDC59 CCDC6 CCDC83 CCDC91 CCL28 CCNB2 CCNC CCNG2 CCSER1 CD101 CD163L1 CD177 CD200R1 CD247 CD36 CD44 CD59 CD96 CDC14B CDC16 CDC42BPA CDH13 CDH16 CDH18 CDH23 CDH4 CDHR3 CDIN1 CDK12 CDK15 CDKAL1 CDON CELF1 CELF2 CELF4 CEMIP CEP112 CEP126 CEP128 CEP135 CEP350 CEP76 CERS2 CERS3 CERS6 CERT1 CES2 CFAP299 CFAP54 CFAP77 CGNL1 CHAF1A CHIT1 CHL1 CHN2 CHRNA2 CHRNB3 CHRNE CHST11 CHST9 CLCA1 CLCA2 CLCA4 CLCN6 CLDN11 CLEC16A CLEC2D CLEC4M CLK3 CLMP CLNK CLSTN2 CLTA CLVS1 CNGB1 CNIH3 CNNM1 CNTN1 CNTN4 CNTN5 CNTN6 CNTNAP2 CNTNAP4 COG5 COG8 COL5A1 COL9A1 COLEC10 COLGALT1 COLGALT2 COMMD1 COQ10B CORO2A COX16 COX7B2 CPA1 CPLX2 CPN2 CPNE5 CPVL CRACD CRACR2A CRADD CRIM1 CRMP1 CROT CRPPA CRY1 CRY2 CRYL1 CSGALNACT1 CSMD1 CSMD2 CSNK1G2 CTBS CTIF CTNNA2 CTNNA3 CTNND2 CTSO CTSS CUEDC1 CUX1 CXADR CYB5R3 CYFIP1 CYP11B2 CYP19A1 CYP1A1 CYP1A2 CYP21A2 CYP2E1 CYP7A1 CYRIB CYTH4 CYTIP DAB1 DACH1 DACT2 DAGLA DARS1 DAW1 DAZL DCHS2 DCLK1 DCLK2 DCLRE1B DCT DCTD DDAH1 DDOST DDX20 DDX46 DDX51 DDX55 DEF6 DEFB135 DEFB136 DENND5B DGKB DGKG DGKH DGLUCY DHRS7 DHX37 DHX8 DIAPH3 DIP2A DIS3L2 DISC1 DKK2 DKK3 DLAT DLC1 DLG2 DLGAP1 DLGAP3 DLGAP5 DMBT1 DNAH12 DNAH3 DNAH5 DNAH6 DNAH7 DNAH8 DNAI7 DNAJB1 DNAJC11 DNAJC6 DNAJC9 DNER DOCK2 DOCK4 DOCK5 DOCK8 DOK6 DPF3 DPP10 DRC3 DRD2 DSCAM DSCAML1 DTWD2 DYNC2H1 DYNC2I2 DYNLRB2 E2F2 E2F3 EBAG9 EBF2 EBNA1BP2 ECD EDC3 EDIL3 EFNA5 EFR3B EGLN3 EHD2 EIF2B4 EIF2B5 EIPR1 ELAPOR2 ELMO1 ELP4 EMCN ENDOD1 ENOX1 ENPP2 ENSA ENTPD6 ENTREP1 ENTREP2 EPB41L4A EPB41L4B EPHA2 EPHA3 EPHA5 EPHA6 EPHA8 EPHB1 EPHX2 EPM2A EPSTI1 ERBB4 ERC2 ERCC6L2 ERI1 ERP44 ESRRG ETS1 ETV1 ETV4 EVA1C EVC EXOC2 EYS F11 F13A1 FADS1 FADS2 FADS3 FAM107A FAM107B FAM114A1 FAM135B FAM13B FAM149B1 FAM161B FAM167A FAM234B FAM53B FAM81B FARP1 FARS2 FAT3 FBF1 FBN2 FBXO15 FBXO16 FBXO34 FCHO1 FCRLA FDFT1 FECH FEN1 FETUB FEZ2 FFAR2 FGD4 FGF12 FGF2 FGFRL1 FHAD1 FHIT FHOD3 FIG4 FIGN FKBP1B FLI1 FMN1 FN1 FNDC3A FOCAD FOLR1 FOXI1 FOXN3 FPR1 FPR3 FRAS1 FREM1 FRMD4A FRMD5 FRMD6 FRYL FRZB FSTL4 FUT5 FXYD6 FXYD6-FXYD2 FYB2 FZD3 FZR1 G6PC2 GABBR2 GABRA6 GABRR2 GAD1 GADD45G GALC GALNS GALNT10 GALNT17 GALNTL6 GALR2 GAP43 GAS6 GAS7 GATD3 GCK GCKR GCM2 GCN1 GDF10 GDPD4 GET1 GFI1B GHRHR GID4 GINS3 GIP GLIS3 GMDS GMFG GML GNA12 GNAI2 GNAT3 GNB1L GNE GOLM2 GOLPH3L GOLT1B GOPC GOSR1 GOSR2 GPATCH2 GPC6 GPHB5 GPM6A GPR149 GPR158 GPR26 GPR39 GPR55 GPR75-ASB3 GRAMD1B GRAMD2B GRB10 GRIA4 GRIK1 GRIK2 GRIK4 GRIN3B GRIP1 GRK3 GRM1 GRM3 GRM5 GRM7 GRSF1 GSAP GSG1L GSTT4 GTF2H3 GTF2H5 GTF3C2 GUCY1A1 GUCY1B1 GULP1 GXYLT2 HABP2 HACD1 HAND2 HBG1 HBG2 HCAR1 HCAR3 HCN4 HCRTR2 HDAC4 HDAC9 HDHD5 HECW1 HELB HERC4 HGSNAT HHAT HHLA1 HIP1R HIVEP3 HLA-DOB HLA-DPA1 HLA-DQA2 HLF HMCN1 HMGN1 HMOX1 HNF1A HOMEZ HORMAD1 HPCAL1 HPDL HPSE2 HRH1 HS3ST2 HS3ST4 HSPD1 HTR3D HTR7 HTT HYOU1 IDUA IFRD1 IFT140 IFT172 IFT43 IGF1R IGFBP3 IGFN1 IGSF9B IKBKE IL15RA IL16 IL1R2 IL2RA IL31RA IL4 IMMT ING1 INHBA INHBC INHBE INKA2 INPP4B INPP5A INPP5D INSL6 INSR INTS6 INTS7 IPO13 IQCE IQCJ IQCJ-SCHIP1 IQGAP2 IQSEC1 IQSEC3 IRAG2 IRF4 ITGA1 ITGA11 ITGA7 ITGA8 ITGB3 ITIH5 ITK ITPRID2 JADE2 JAK2 JAK3 JHY JMJD1C JPH3 KALRN KANK4 KCNAB1 KCNB1 KCND3 KCNE1 KCNH5 KCNH7 KCNH8 KCNIP4 KCNJ4 KCNK9 KCNMA1 KCNMB2 KCNN3 KCNQ1 KCNQ5 KCP KCTD9 KDM4B KDM4C KEL KHDRBS3 KIAA0040 KIAA1217 KIAA1549 KIAA1671 KIAA1755 KIF17 KIF23 KIF26A KIF26B KIF3A KIF6 KIN KIRREL3 KLF12 KLHDC10 KLHL14 KLHL18 KLHL28 KLHL29 KLHL38 KLK11 KLK12 KLKB1 KLRG1 KRAS KRT33B KRT4 KRT75 KRT83 KRTAP26-1 KRTCAP3 KSR2 L3MBTL3 LAMA2 LARGE1 LBH LCA5L LCLAT1 LDB2 LDLRAD3 LDLRAD4 LEMD3 LHFPL3 LHPP LIMCH1 LIMD2 LIMK2 LIMS2 LINGO2 LINS1 LIPC LIPJ LITAF LMAN2L LMO1 LMO2 LOXHD1 LPGAT1 LPIN1 LPIN2 LPP LRBA LRCH1 LRFN2 LRGUK LRIG3 LRP1B LRP5 LRRC38 LRRFIP1 LRRN2 LRRTM4 LRTM2 LSAMP LTBP1 LURAP1L LY86 LYPD1 LYPD6B LYRM2 LYRM4 LYZL1 MACC1 MACROD2 MAEA MAGI2 MAGI3 MALRD1 MAML3 MAP1A MAP3K2 MAPK8IP1 MAPK9 MAPKAP1 MARCHF1 MARCHF8 MARS2 MAST2 MAST4 MAT1A MBIP MC3R MCC MCL1 MCM10 MCPH1 MCTP1 MDGA1 MDGA2 ME1 MECOM MED1 MED12L MED29 MEF2C MEGF10 MEGF6 MEI1 MEIS1 METTL25 METTL8 MFSD12 MFSD2B MGA MGAT3 MGAT5 MGLL MICA MICAL2 MICU1 MIDEAS MIEF1 MIER1 MINAR2 MINDY4 MINK1 MIPEP MKI67 MKLN1 MKRN3 MKX MLIP MLLT1 MLLT3 MMP3 MMRN2 MPHOSPH9 MPP7 MRLN MROH5 MRPL15 MRPL17 MRPL3 MRPL33 MRPL48 MRPL9 MS4A4E MSR1 MSRA MTAP MTCL1 MTERF2 MTHFR MTLN MTMR7 MTNR1B MTR MTRF1 MTUS1 MTUS2 MUC7 MUTYH MVB12B MX1 MYBL2 MYBPC1 MYCBP2 MYF6 MYH10 MYH14 MYH3 MYH6 MYH7 MYLK MYO16 MYO18B MYO1B MYO1D MYO5A MYO5B MYO7A MYO7B MYOCD MYOM1 MYOZ1 MYRF NAA15 NAA40 NACA NAE1 NALF1 NANS NAV2 NAV3 NBN NBPF3 NCAM2 NCAPH2 NCF4 NCKAP1 NCKAP5 NCOR2 NDST4 NDUFA11 NDUFA12 NDUFAF6 NDUFV3 NEBL NECAB2 NECTIN1 NECTIN4 NEDD4L NEGR1 NEIL2 NELL1 NELL2 NEO1 NETO1 NEURL1 NFATC2 NFIA NFIB NFIX NGF NGLY1 NHSL1 NIN NINL NIPA2 NIT2 NKAIN3 NLGN1 NLRP3 NLRP4 NLRP5 NNAT NNMT NOL6 NOP14 NOSTRIN NOTCH4 NOX3 NOX4 NOX5 NPAS2 NPAS3 NPC1L1 NPIPA5 NPPA NR1I2 NR2C2 NR5A2 NRAP NRBP1 NREP NRG1 NRG2 NRG3 NRROS NRXN1 NRXN3 NSD1 NSG1 NSMAF NTAN1 NTF3 NTM NTN4 NTRK2 NTSR1 NUBPL NUDCD1 NUDCD3 NUMB NUP155 NUP210L NXN NXNL1 NXPH1 OAZ3 ODAD2 OIT3 OLA1 OLIG3 OMA1 OPCML OPN5 OR10H2 OR10H3 OR13A1 OR1R1 OR1S1 OR2B8 OR2T10 OR3A2 OR4F15 OR52E8 OR52I1 OR52I2 OR52N2 ORC3 OSBPL3 OSBPL5 OSBPL9 OTULIN OXSM P2RY12 P2RY13 P3H1 P4HA1 P4HA2 PAAF1 PACRG PAG1 PAK1 PALLD PALM2AKAP2 PAM PAQR5 PARVA PAX3 PAX7 PBX1 PC PCBP3 PCDH15 PCDH9 PCDHGA1 PCDHGA2 PCDHGA3 PCDHGA4 PCDHGA5 PCDHGA6 PCDHGA7 PCDHGA8 PCDHGB1 PCDHGB2 PCDHGB3 PCDHGB4 PCED1B PCM1 PCNT PCNX4 PCP4 PCSK4 PCSK5 PDCD1LG2 PDCD6 PDE1A PDE1C PDE3A PDE4B PDE4C PDE4D PDE6C PDE8A PDE8B PDGFD PDHA2 PDLIM4 PDSS1 PDSS2 PDXDC1 PDZD2 PDZRN4 PELI2 PENK PFDN4 PFKFB3 PFKP PGAP4 PGAP6 PGBD2 PGCKA1 PGLYRP4 PHACTR2 PHAF1 PHB1 PHLDA3 PHOX2A PHTF1 PICALM PID1 PIEZO2 PIGG PIGX PIK3C2G PIK3IP1 PIK3R5 PINK1 PIP5K1B PKD1L2 PLA1A PLB1 PLCB1 PLCB4 PLCH1 PLCL1 PLEKHA4 PLEKHD1 PLEKHS1 PLG PLGRKT PLPPR1 PLXDC2 PLXNA1 PLXNA2 PLXNC1 PNPLA3 PNPLA6 POC5 PODXL POLR1D PON1 POSTN POU2F1 PPARA PPARGC1A PPHLN1 PPIH PPIL2 PPIP5K1 PPM1G PPM1H PPM1L PPP1R16B PPP2R2B PPP2R5E PPP3CA PPP3CB PPP4R4 PRAG1 PRDM10 PRDM14 PRDM15 PRDM5 PREP PRKAG2 PRKAR1A PRKAR2B PRKCE PRKCH PRKCQ PRKD1 PRKG1 PRKN PRLR PRPF4 PRR16 PRR20E PRR5L PRRC2C PSD3 PSG9 PSMG2 PTAFR PTER PTGDR PTK2 PTPN14 PTPN22 PTPN9 PTPRA PTPRD PTPRG PTPRJ PTPRM PTPRN2 PTPRT PTPRZ1 PUS1 PVRIG PXDNL PYHIN1 QKI QSOX1 R3HDM1 R3HDM2 RAB11FIP4 RAB38 RAB3C RAB3GAP1 RAB3IL1 RAD51B RADIL RAI1 RALGAPA2 RALGAPB RALYL RANBP10 RANBP3L RAPGEF1 RAPGEF2 RAPGEF4 RARS2 RASAL2 RASGEF1B RASGRF2 RBBP4 RBBP8 RBFOX1 RBFOX3 RBKS RBM47 RBMS1 RBMS3 RBPJ RCBTB1 RCL1 RCSD1 REEP1 RELL1 RELN REPS1 RERE RET RETREG1 REV1 REV3L RFLNB RFTN1 RFTN2 RFX2 RGL1 RGS22 RGS5 RGS6 RGS7 RGS9 RHOJ RIC8A RIIAD1 RIMBP2 RIMS1 RNF10 RNF141 RNF212 RNF212B RNLS RNPEP ROBO2 ROR2 RORA ROS1 RP1L1 RP9 RPA3 RPH3AL RPL13 RPL17 RPL17-C18orf32 RPL19 RPL38 RPRD2 RPS6KC1 RRAD RSBN1 RSRC1 RSU1 RTL10 RUSC2 RYR1 RYR2 RYR3 S100A10 SACK1D SAMD12 SAMD5 SAMM50 SARDH SBNO1 SBNO2 SCD5 SCFD2 SCGB1D1 SCGB2A1 SCIMP SCN1A SCN5A SCN8A SCNN1B SCO2 SCUBE1 SCYL1 SCYL2 SDCBP SDCBP2 SDCCAG8 SDF4 SDK1 SDK2 SDR16C5 SELENOI SELP SEMA3C SEMA5A SEMA6A SEPTIN9 SERAC1 SERHL2 SERINC2 SERPINB11 SERPINB3 SERPINE1 SERPINE3 SERTAD2 SETBP1 SETDB1 SETMAR SETX SFMBT2 SGCZ SGIP1 SH2D4B SH3BGR SH3D19 SH3GL2 SH3PXD2A SHANK2 SHB SHISA3 SHISA5 SHISAL2B SHMT1 SHOC1 SHPRH SIAH2 SIK1 SIK3 SIM1 SIPA1L2 SIPA1L3 SIRT3 SKA1 SKAP2 SKI SKP2 SLC13A3 SLC14A2 SLC15A1 SLC15A2 SLC16A12 SLC18A2 SLC22A1 SLC22A17 SLC22A2 SLC22A4 SLC22A5 SLC23A2 SLC24A3 SLC25A48 SLC25A51 SLC27A1 SLC27A6 SLC28A1 SLC2A14 SLC2A7 SLC2A9 SLC30A10 SLC35F3 SLC35F4 SLC37A2 SLC38A8 SLC39A10 SLC39A11 SLC39A12 SLC39A9 SLC41A2 SLC4A10 SLC4A3 SLC4A4 SLC5A4 SLC6A11 SLC8A1 SLC8A3 SLC9A4 SLC9A9 SLCO1A2 SLCO1C1 SLCO2B1 SLCO3A1 SLCO5A1 SLIT2 SLIT3 SLN SMARCA2 SMC6 SMG6 SMIM30 SMIM35 SMIM8 SMOC1 SMOX SMYD3 SNPH SNRPN SNTB1 SNTB2 SNTG1 SNURF SNX17 SNX27 SNX9 SORCS2 SORCS3 SOX6 SOX9 SPAG16 SPATA13 SPATA31H1 SPC25 SPDYC SPESP1 SPIDR SPIRE1 SPNS2 SPOCK1 SPOCK3 SPP2 SPRN SPRR3 SPTBN5 SPTLC3 SRD5A1 SREBF2 SRGAP1 SRGAP3 SRP68 SRR SRRM4 SRSF8 SS18L1 SSBP2 SSH2 ST3GAL5 ST8SIA1 ST8SIA6 STAB2 STAC STAG3 STARD10 STAT1 STAT6 STAU2 STEAP3 STK17B STK35 STRADA STRBP STX18 STX3 STX6 SUGCT SULT2B1 SUMF1 SUSD5 SV2B SV2C SYCE1 SYCP2L SYN3 SYNC SYNE1 SYNE2 SYNE3 SYNJ2BP SYNJ2BP-COX16 SYNPO2L SYT1 SYT14 SYT3 SYT9 TACC2 TACR1 TAF3 TAF4 TAFA1 TAFA2 TAFA4 TAFA5 TANC2 TAP2 TAS2R39 TBC1D15 TBC1D2B TBC1D30 TBC1D32 TBC1D5 TBC1D8 TBX19 TBXT TCERG1 TCF4 TCF7L1 TCTN2 TDRD15 TEF TEK TEKTIP1 TENM3 TENT5A TERB1 TESC TET1 TET2 TF TFAM TFPI TG TGFB3 TGFBRAP1 THEM5 THSD4 THSD7A THSD7B TIAM1 TIMELESS TIMM17A TIMP2 TIPARP TK2 TLR1 TLR10 TLR6 TMC1 TMED2 TMEFF2 TMEM108 TMEM123 TMEM131L TMEM132B TMEM132C TMEM132D TMEM135 TMEM14A TMEM163 TMEM178A TMEM178B TMEM201 TMEM204 TMEM229B TMEM258 TMEM259 TMEM9 TMPRSS15 TMPRSS4 TMT1B TMTC1 TMTC2 TNC TNFAIP3 TNFAIP6 TNFRSF4 TNFSF10 TNNT3 TNRC6C TNS3 TNXB TOGARAM1 TOM1 TOR1AIP1 TP53 TP63 TPD52L3 TPK1 TPP2 TPST2 TRABD2B TRAPPC9 TRH TRHDE TRIM14 TRIM34 TRIM49C TRIM5 TRIM6 TRIM6-TRIM34 TRPM1 TRPM3 TRPM8 TSHZ1 TSHZ2 TSPAN11 TSPAN18 TSPAN2 TSPAN9 TSPO TTC28 TTC38 TTC39B TTC5 TTC7B TTK TTLL11 TTLL12 TTLL5 TTLL6 TTN TTYH2 TUB TUBGCP3 TWSG1 TXNDC8 TXNL1 TYK2 TYMP UBASH3A UBL3 UBL7 UBOX5 UBR3 UBR4 UGT2A1 UGT2A2 ULK1 ULK4 UMAD1 UNC13A UNC13C UNC5C UQCRFS1 USH2A USP12 USP45 USP54 USPL1 UST UTRN UVRAG VANGL1 VASH2 VAT1L VAV2 VAV3 VGLL4 VPS13B VPS35L VPS41 VPS4A VSNL1 VSTM2B VSTM4 VTI1A VWA8 VWC2L WASHC4 WDFY2 WDFY4 WDR27 WDR41 WDR49 WDR7 WDR70 WDR88 WLS WNT6 WRAP53 WSCD1 WWOX WWTR1 XDH XKR4 XKR6 XPA XRN1 XXYLT1 YBX1 YTHDC2 ZACN ZBTB38 ZBTB7C ZC3H3 ZC3H7B ZDHHC17 ZDHHC2 ZDHHC21 ZFHX3 ZFP37 ZFYVE27 ZHX2 ZHX3 ZMAT4 ZNF224 ZNF227 ZNF235 ZNF25 ZNF285 ZNF317 ZNF322 ZNF350 ZNF385D ZNF391 ZNF410 ZNF432 ZNF493 ZNF500 ZNF512 ZNF516 ZNF532 ZNF536 ZNF592 ZNF613 ZNF614 ZNF615 ZNF675 ZNF708 ZNF709 ZNF71 ZNF738 ZNF774 ZNF804A ZNF804B ZNF813 ZNF831 ZNF841 ZSWIM2 ZSWIM5

Column: 41598_2023_Article_30168.nxml--Gene
Caption: species resulted into 51,707 SNP-lipid associations with nominal statistical significance (p-value < 0.0005) (Fig. **2**)  Traditional GWAS for 437 plasma lipid speciesIL16CHRNB3CTD-2151A2.3RP11-433J20.2GPC5LINC01509PRELID2FARS2RPL36AP26AMN1NINPDE4BTTC39BASGR2LHX2RP11-72K17.1LINC01722USP24SGO1-AS1PLEKHG4BMKRN1RAB44RP11-157J24.2OPN5RP11-159L20.2NRG1NOGOR13A1GABRB1XKR4UNC13CIKBKECYTIPCOLGALT2
Genes (25): AMN1 ASGR2 CHRNB3 COLGALT2 CYTIP FARS2 GABRB1 GPC5 IKBKE IL16 LHX2 MKRN1 NIN NOG NRG1 OPN5 OR13A1 PDE4B PLEKHG4B PRELID2 RAB44 TTC39B UNC13C USP24 XKR4
